Paper: PMC4185230
Source: Rummagene, which extracts columns of genes from supplementary tables. Genes are given as human symbols even where the study used another organism, and not in the table's order.

Column: v1.xml-Table_2-Genes
Genes (34): MASP1 ABHD16A ABCA5 CGNL1 RASL11A ZNF407 MIDEAS DNAJC18 POGZ ZIC2 AUTS2 STXBP6 ZNF354A PSMA4 LGI4 CYB5B CKMT2 DHPS DDB1 WLS SGSH MRM1 KIF7 SMARCC2 COA6 ICMT DZANK1 RS1 USE1 THOC3 EXOSC5 RHOJ UQCR10 SH2B2
